Paper: PMC9739376
Source: Rummagene, which extracts columns of genes from supplementary tables. Genes are given as human symbols even where the study used another organism, and not in the table's order.

Column: cells-11-03897.nxml--Members
Caption: review only provides a brief summary. The current study is relatively new and superficial (**Table 3**)  Summary of R4 RGS subfamily members and their roles in T2DMRGS1RGS2RGS3RGS4RGS5RGS16RGS8, 13, 18, and 21
Genes (6): RGS3, RGS5, RGS2, RGS1, RGS16, RGS4
